Paper: PMC6756123
Source: Rummagene, which extracts columns of genes from supplementary tables. Genes are given as human symbols even where the study used another organism, and not in the table's order.

Column: 41388_2018_659_MOESM7_ESM.xlsx-promoter_hypomethylated-Supplementary_Table_1d
Caption: To further explore the epigenetic **d**  Supplementary Table 1d
Genes (157): ABCA5 ABHD8 ACOT8 ADAM17 ADAMTSL4 ADISSP AGPAT1 ALDOA AMD1 ANG ANXA7 ARL6IP5 ARPC4 ARPC4-TTLL3 ASB7 ASXL1 ATXN2L AVPI1 B3GALNT2 BRCA2 CCDC28A CCHCR1 CD2BP2 CDKN2C CENPC CEP20 CES2 CHLSN CIAO2B CIPC CKS1B CNPY3 COG3 COMMD10 CORO1C CRKL CSNK1G1 CYB5R3 CYB5R4 CYP20A1 DDA1 DRAM2 DYNLT1 EDF1 EEA1 EMC1 EPB41L5 EXOSC1 FBXO43 GET1 GFOD2 GLOD4 GNG5 GPATCH11 GTF2A2 HADH HAP1 HAPSTR1 HERC4 HMBOX1 HNRNPA3 HSPE1 HSPE1-MOB4 ILK ING4 JMJD7 JMJD7-PLA2G4B JOSD1 KATNB1 KNTC1 LRRK1 MAPKBP1 MARK3 MBLAC2 MCM3AP MCM4 MCUB MGRN1 MGST3 MRM3 MRTO4 MTFR2 MYL12A NABP2 NDUFV1 NOP10 NUTM1 OGA PAQR3 PCBP1 PCED1A PCSK4 PDIA5 PIGN PKMYT1 PKN2 PLA2G4B POLG2 PPFIBP1 PPIP5K2 PPP6R3 PRKDC PRKRA PRR19 PRR3 RAB3A RABEPK RBKS RBM45 REEP3 REEP6 RFX5 RHOQ RING1 RLF RNASE4 RNF41 RNF5 RNH1 RP9 RRP8 RSRC2 RWDD1 SCAF4 SCRN2 SELENOW SGSM3 SHC1 SLBP SMC3 SP1 SPATA7 STRADA TADA3 TBC1D8 TCF19 THAP10 TICAM1 TLCD3B TMC4 TMED4 TMEM248 TSC22D4 UBALD1 UBAP1 UBE2G2 UBL7 UFD1 UQCR11 WDTC1 YAP1 YBEY ZAR1L ZDHHC16 ZNF180 ZNF20 ZSWIM3

Column: 41388_2018_Article_659.nxml--Preferentially_overexpressed_in_HPV_HNSCC
Caption: from EDec stage 1. EDec stage 2 was independently applied to 72 HPV+ and 24**3**  Cell surface proteins overexpressed in cancer cellsgenesITGAMVCAM1TMEM26NTN3PDCD1LG2PON1ADAM22SLC12A5CRB2ITGA2BOLFM1ZP4CELSR3ROR2CLEC1AICAM1PTGIR
Genes (17): ADAM22 CELSR3 CLEC1A CRB2 ICAM1 ITGA2B ITGAM NTN3 OLFM1 PDCD1LG2 PON1 PTGIR ROR2 SLC12A5 TMEM26 VCAM1 ZP4

Column: 41388_2018_659_MOESM17_ESM.xlsx-cancer_both-genes
Caption: Be**c**  Supplementary Table 5c
Genes (132): ACMSD ACOT12 AIM2 APOBEC1 AXDND1 BARX1 BMP8A C1QL4 C2CD4C C9 CA9 CACNA1B CATSPERQ CCDC144A CCDC154 CGB5 CHAT CHST7 CILP2 CNPY1 COL11A1 CRYAA DISP3 DLEU7 DLGAP3 DLL3 DLX6 DMRT1 EIF5A2 ELAVL2 ELOA2 EMX1 EN2 ENO2 EPHB2 EQTN FABP4 FOXD1 FOXL2 FOXL2NB FTCD G6PC1 GAGE4 GJA10 GPR19 GRIN2D H1-6 H2AC12 H2BC3 H2BW2 H3C2 H3C8 H4C2 HAP1 HOXB7 HOXB8 HOXB9 HOXC10 HOXC5 HOXC9 HOXD10 HOXD11 HOXD13 HOXD9 HSF2BP HTR3E IBSP ICAM5 IFIT1 ISG15 KCNH4 KLF17 LHX3 LHX9 LY6K MCTP1 MGAT5B MIOX MMP11 MOV10L1 MYO7A NANOS2 NETO1 NEUROG2 NGB NR2E1 NUDT11 NUTM1 NXPH4 NYX ONECUT1 ONECUT2 OR1J1 OR1K1 OR5M11 PADI3 PDX1 PLA2G2F PLAU PNCK POM121L2 POTEG PRDM13 PROZ PRR21 QRFPR RIMS2 RNF151 RSPH6A RTBDN SELENOV SHISA2 SHISA7 SLC11A1 SLC2A6 SLCO6A1 SPATA31C1 STRA6 TAS2R13 TAS2R31 TAS2R46 TDRD5 TMEM200B TREM1 TRIM71 ULBP1 VHLL VSTM5 ZIC4 ZIC5 ZNF479 ZNF560

Column: 41388_2018_659_MOESM11_ESM.xlsx-immune_genes_overlap-OVERLAP_BETWEEN_HPV_POSITIVE_AND_HPV_NEGATIVE
Caption: To gain further insights into the immunologi**c**  Supplementary Table 3c
Genes (44): BLK C4orf50 CARMIL2 CCL5 CD19 CD27 CD79A CD80 CLEC4M CLEC6A CTLA4 CXCL13 CXCL9 DCAF15 FCRL3 GFI1 GTSF1L GZMA GZMB HSH2D ICOS IL21R IL4I1 KCNJ10 KIR2DL4 KIR3DL3 KLRC1 LAG3 MEF2B NUP62 OR4C6 PAX5 PCED1B PNOC RBM10 RHOT2 S1PR4 SH2D2A SIRPG SP140 TELO2 TIGIT TREML2 ZBTB32

Column: 41388_2018_659_MOESM10_ESM.xlsx-immune_genes_neg-HPV_NEGATIVE; 41388_2018_659_MOESM13_ESM.xlsx-immune_neg-Unnamed_1
Caption: Supplementary Table 3b
Genes (107): AATF ADAM8 ADGRE1 AIM2 ANAPC2 APTX B4GALT1 BATF2 BST2 CDC20 CHMP5 CHTF18 CHTF8 CLSPN CMPK2 CXCL10 CXCL11 CXCR1 DHX37 DSCAM EPSTI1 FANCG FJX1 FPR2 FTSJ1 GBP1 GBP5 GBP7 GNG8 GNLY GPN2 GPR39 GTF3C5 GTPBP1 HELZ2 IFI35 IFI6 IFIH1 IFIT3 IFNB1 IL12RB2 IL1B IRGM ISG20 KIF2C KIR2DS4 LAIR2 LAMP3 LGALS3BP LILRA3 LRRC42 LY6E MELK MICB MST1R MTAP MX1 NACC1 NAGS NAT10 NCLN NLRP7 NOL6 OAS2 OAS3 OASL OR1D4 OR2L2 PARP14 PDCD1LG2 PEX14 PKMYT1 PLEK2 PLK1 POLD1 PPM1G PSMB9 PWP2 RAB1B RAG1 RBCK1 RBM42 RELA RIGI RNF40 RPUSD1 RSAD2 SCAF1 SF3B2 SIGMAR1 SKIC2 SLC25A22 SLC2A7 SMU1 STOML2 TAP1 TCOF1 TIGD5 TK1 TMEM63B TREM1 TTBK1 USP18 VCP WARS1 ZC3H3 ZDHHC12

Column: 41388_2018_659_MOESM16_ESM.xlsx-cancer_neg-HPV_negative
Caption: Supplementary Table 5b
Genes (385): ABCC2 ABCG5 ABCG8 ACP4 ADAMTS20 ADCY10 ADD2 AFF2 AFP AGMO AKR1C1 AKR1C3 AKR1C8 ALDH8A1 ALPG ALPP AMER2 AMER3 ANO1 ANXA10 APLN ARTN ATP8A2 BAALC BAG2 BAGE BCAT1 BCHE BEND4 BRS3 BTBD16 C11orf86 C11orf87 C16orf90 C20orf141 C4orf51 CABP1 CACNG2 CACNG7 CACNG8 CALB1 CALHM1 CALN1 CATSPERT CAV1 CCBE1 CCDC38 CCN6 CCNA1 CCNP CD70 CDH4 CDX2 CEBPE CGB2 CHRM5 CHST2 CLDN18 CLDN20 CLDN6 CLEC12A CLEC2L CNGB1 CNGB3 CNTNAP5 COL4A6 CPA2 CPA5 CSAG1 CSAG2 CSAG3 CSMD3 CT45A1 CT45A3 CT45A5 CTAG2 CTRB1 CTRB2 CXorf49B DCAF8L1 DCC DDX53 DGKG DLX2 DMP1 DNAH17 DPEP3 DPF1 DUSP9 ELOVL2 EN1 EPHA8 EPO ESPNL ESX1 F11 F2 FAM133A FBN2 FEZ1 FGF3 FGF4 FGFBP2 FGFR4 FGL1 FIBCD1 FOLR3 FOXC2 FOXH1 FOXI3 FRG2B FRG2C FSTL3 FSTL5 FTHL17 GABRA5 GABRG2 GARIN1B GAST GATA4 GBX2 GC GCM2 GDPD2 GDPD4 GJB7 GLI1 GLI2 GLRA3 GNGT1 GOLGA8G GPR149 GPR158 GRK7 GRM1 GRPR GSDME GSTM1 GSTM2 GTF2A1L H1-7 H1-8 H2AB1 H2AP H2BC14 H2BC15 H2BW1 HAS2 HBE1 HBQ1 HCRTR2 HES7 HHIPL2 HHLA1 HKDC1 HMGA2 HOXA11 HOXA13 HOXC11 HOXC8 HOXD4 HTR1D HTR2C IFNA1 IFNK IGF2BP1 IGF2BP2 IGFBP1 IGFBP6 IGFL2 IL13RA2 IL31 IL33R IMPG2 INHA ITIH2 IZUMO2 JAKMIP2 JAKMIP3 KCNK4 KCNK9 KCNQ2 KHDC1L KLF14 KLHL1 KRT20 KRT37 LGSN LHX5 LIM2 LIN28B LRAT LRRN4 MAEL MAGEA1 MAGEA10 MAGEA11 MAGEA12 MAGEA2 MAGEA3 MAGEA4 MAGEA6 MAGEA9B MAGEB1 MAGEB16 MAGEB3 MAGEB6 MAGEC1 MAGEC2 MC3R MCHR2 MDGA1 MMP13 MORC1 MPPED1 MRGPRD MS4A15 MSI1 MUC17 MYO7B NECAB2 NELL2 NEUROD2 NKX2-2 NKX6-1 NLRP10 NLRP4 NOBOX NPSR1 NR5A1 NRG1 NT5E NTSR1 NUTM2F NXF2 OC90 OR1F1 OR1J4 OR51B4 OR51B5 OR52D1 OR56A3 OR56B4 ORM1 ORM2 PABPN1L PAEP PATE2 PCDHB11 PCDHGB1 PDIA2 PGF PHACTR3 PHLDB2 PIPOX PKD1L2 PKHD1 PLAC1 PLPPR1 PNMA5 POU6F2 PPP4R4 PRAC1 PRAC2 PRAME PRAMEF5 PRAMEF6 PRELID3A PRKCG PRL PROCR PSG1 PSG2 PSG5 PSG6 PSG7 PSG8 PSG9 PTGS2 PTHLH PTPRD PTPRO PTX4 RAB3B RAB40A RAB40AL RASGEF1A RASL11B RBM44 RBMY1A1 RCOR2 REC114 RHO RIPPLY2 RLBP1 RNASE10 SAGE1 SCN9A SCTR SCUBE3 SDK1 SERPINE1 SEZ6 SGCZ SHH SIGLEC11 SLAMF9 SLC22A1 SLC22A11 SLC30A3 SLC38A11 SLC5A11 SLC5A12 SLC5A4 SLC6A19 SLCO1B1 SLCO1B3 SLCO1B3-SLCO1B7 SLITRK1 SMCP SMIM24 SNX10 SOST SOX1 SPANXB1 SPATA16 SPATA21 SPATA31A5 SPDYC SPINK1 SPMIP9 SPP1 SPZ1 SSX1 SSX5 STC1 STC2 STPG3 STRA8 SULT1E1 SULT4A1 SUMO4 SUN3 SYNGR4 SYT1 SYT14 TAC3 TBX18 TBX20 TBX4 TBXT TENM1 TEX11 TFAP2D TFPI2 TINAG TKTL1 TMEM158 TMEM52B TMPRSS15 TNNI3 TRIML1 TRIML2 TRPA1 TSBP1 TSGA10IP TSKS TSPAN18 UCHL1 UGT1A4 UNC13A VAX1 VAX2 VIL1 VPREB1 WT1 XAGE1B XKR7 ZAN ZFP42 ZG16 ZIC1 ZNF114 ZNF280A ZNF716

Column: 41388_2018_659_MOESM4_ESM.xlsx-gene_body_hypermethylated-Supplementary_Table_1a
Caption: A number of pathways were specifically upregulated and downregulated in HPV+ HNSCC (Supplementary Table **1a**)  Supplementary Table 1a
Genes (134): ABAT ACTB ADAMTS14 ADH1B AIM2 AK5 AKIP1 AKR7A2 ALPK2 ANO4 AP2M1 ARHGEF6 ATP8B4 BEND4 C11orf87 C2orf72 CA14 CALCB CASQ2 CCDC30 CCL24 CCNG2 CD5L CDCA7L CDKL2 CECR2 CFTR CHODL CHORDC1 CLDN11 CLEC1B CLNK CLVS2 CPXM2 CROT CTNND2 DCC DCHS2 DGKI DIO2 DKK1 DPYSL3 DTHD1 DVL3 EBF1 EFR3B ELAVL2 EMX2 ENPP6 ESM1 EYS F2RL2 FAM107A FCRL1 FER1L6 FHIT FOXO4 FRMD1 GABRR1 GFRA1 GLCCI1 GNGT2 GTF3C1 HPSE2 HSD17B4 IL18R1 IL1R1 IL20 IL33R IQGAP2 IRS4 ITGA9 IVD KCND2 KIAA0513 LNX1 LPP LRRTM1 MAEA MDGA2 MT1E MUC4 MYH15 NAALADL2 NKD2 NKX2-6 NRXN1 NRXN3 OLFM1 OR56A1 OR5A1 OR6V1 OSR1 OTUD6A P3H2 PCDHA2 PEX5L PFKFB1 PITX2 PLAAT5 PLCXD2 PPP3CB PRB1 PRELP PTGFR R3HDML RAB30 RAB6B REG3G RGS8 RIN2 SCNN1G SLC4A4 SPON2 SPTB ST3GAL1 TAGLN3 TCERG1L TKTL2 TMEM132B TMEM200C TMEM244 TNFSF10 TSPYL6 TTC6 USH1C VGLL1 VSTM4 ZNF106 ZNF354C ZNF519 ZNF727 ZPBP ZSCAN23

Column: 41388_2018_659_MOESM9_ESM.xlsx-immune_genes_pos-HPV_POSITIVE
Caption: on the immune gene set differentially expressed in HPV+ and HPV− HNSCC (Supplementary Table **3a**)  Supplementary Table 3a
Genes (231): ABHD3 ACAP1 ADAMDEC1 ADGRG5 AGK AICDA ALG6 ANP32A ANXA10 APOBEC3G APOBEC3H APOC2 ARHGAP45 ARHGAP9 ARRDC5 BANK1 BATF BFSP2 BTLA C11orf21 C5orf58 CALHM6 CCDC22 CCL19 CCR5 CCR7 CD2 CD22 CD247 CD300LF CD37 CD3D CD3E CD3G CD48 CD52 CD6 CD7 CD72 CD79B CD8A CD96 CIAO3 CLEC17A CLEC2D CLEC4E CNR2 CORO1A CPNE5 CRTAM CRYBA4 CXCR3 CXCR5 CXCR6 CYTIP DEF6 DOK3 EHMT2 ENTHD1 EOMES FASLG FCER2 FCMR FCRL1 FCRL2 FCRL4 FCRL5 FCRLA FCSK FFAR1 FNDC9 FOXP3 FUT7 FXYD7 GMIP GP1BA GPR171 GPR174 GPR18 GPR25 GRAP2 GRK6 GTF2H4 GZMH GZMK GZMM HCST HLA-DOB HROB ICAM3 IDO2 IFNG IKZF1 IKZF3 IL12RB1 IL18RAP IL21 IL2RB INSL3 IRF4 ITGAE ITGAL ITGB7 ITK JAK3 JAKMIP1 KCNA3 KIF21B KIR2DL3 KLRD1 KLRK1 KMO KRI1 LAT LAX1 LCK LGALS9 LIMD2 LMNB1 LTA LTB LY9 MAD2L1BP MAP4K1 MCOLN2 MEA1 MED26 MMP9 MS4A1 MSH5 MSTO1 NCF1 NCR1 NCR3 NIBAN3 NKG7 NLRC3 NUDT16L1 NUGGC P2RY10 PARP15 PARVG PASK PDCD1 PIM2 PLA2G2D POLM POLR2E POLRMT POU2F2 PRF1 PSTPIP1 PTPN6 PTPN7 PTPRCAP PVRIG PYHIN1 RAB33A RAB39B RAC2 RASAL3 RAVER1 RGL4 RHOH RNPS1 RTP5 RUFY4 SAMD3 SARS2 SASH3 SCML4 SDF2L1 SELL SH2D1A SIGLEC10 SIGLEC8 SIPA1 SIT1 SKAP1 SLA2 SLAMF1 SLAMF6 SLAMF7 SLAMF8 SLF1 SLFN12L SLFN14 SPATC1 SPMIP7 SRSF10 SSTR3 STAP1 STRADA SYNGR2 TAGAP TARP TBC1D10C TBCC TBX21 TCL1A TESPA1 TFAP4 THEMIS TIMM29 TLR9 TMC6 TMC8 TMEM150B TMEM156 TMEM259 TMIGD2 TNFRSF13B TNFRSF13C TNFRSF17 TNFRSF4 TRAF3IP3 TRAT1 TRIM27 TTC24 UBASH3A VPREB3 WHAMM XCL2 YJU2B ZAP70 ZC3H12D ZGPAT ZNF18 ZNF574 ZNF683 ZNF80

Column: 41388_2018_659_MOESM15_ESM.xlsx-cancer_pos-HPV_positive
Caption: 163 genes in both HPV+ and HPV− cancer cells (Fig. 4a and Supplementary Table **5a**)  Supplementary Table 5a
Genes (367): A4GNT ABCA3 ACSBG2 ACSM2A ACSM2B ACTL8 ACTL9 ADAM22 ADAMTS12 ADGRB2 ADGRD2 ADGRG7 ADRB3 AIPL1 AIRE AJM1 AKR1E2 ALDOB AMDHD1 AMH AMTN ANKLE1 ANKRD34B ANKRD34C ANO4 APC2 APOBEC3B ARHGAP33 ARHGAP4 ARHGEF33 ARNT2 ASCL4 ASIC3 B4GALNT2 BARHL1 BEST2 BHMT BIRC3 BRICD5 BTNL9 C11orf42 C1QL1 C1QL2 C1QTNF4 C20orf144 C20orf203 C20orf204 C8G CAMK2N2 CBLN2 CBS CCDC14 CCDC150 CCDC198 CCDC27 CCL25 CCL7 CCN4 CCNI2 CDH18 CDH23 CDH7 CDKN2A CDKN2C CELSR3 CEND1 CIMAP1A CLDN14 CLDN2 CLEC1A CLGN CLIC2 CLIP3 CNTD1 COCH COL10A1 COL19A1 COL22A1 COL4A4 CRB2 CREB3L3 CRX CTSE CUZD1 CXCL10 CYP17A1 CYP26C1 CYP4A22 DAZ3 DBX2 DCAF4L1 DDX25 DEFB124 DKKL1 DMBX1 DMC1 DMRTA2 DMRTB1 DMRTC2 DNM1 DNMT3L DOC2A DPYSL5 E2F1 ENPP6 EPYC ERAS ESR1 EXD1 EXOC3L4 F7 FAM153A FAM163A FAM24B FBXO43 FEZF2 FGF17 FKBP6 FOXD3 FOXD4 FOXE3 FOXRED2 FRMD1 FSD1 GABRD GAD2 GAGE12D GAGE12J GAGE8 GALR3 GARIN5B GBX1 GCK GNRH1 GOLGA6L1 GPAT2 GPC2 GPHA2 GPR137C GPR150 GPX6 GRIN2A H2BC11 H2BC17 HERC5 HES6 HLTF HMSD HMX1 HMX2 HMX3 HOXB13 HOXC6 HPCA HTR1F ICAM1 ICAM4 IFIT2 IFNB1 IFNL1 IFNL2 IFNL3 IGFBPL1 IGSF9B IL17REL IL22RA2 IL40 IL5 INSL6 INSM1 INSM2 INSYN2A IRAK3 ISM2 ITGA2B ITGAM ITPKA IZUMO1R KASH5 KCNA2 KCNB2 KCND1 KCNH5 KCNS1 KCTD19 KEL KHDC1 KIF25 KLF1 KLHDC7B KLHL35 KLKB1 KREMEN2 KRT38 LAIR2 LDHC LEAP2 LEP LGI2 LILRA6 LIN28A LYG1 LYPD6 MAJIN MAMDC4 MAP7D2 MCM2 MEI1 MEIOB MESP2 MGAT3 MGAT4C MLNR MMP12 MMP19 MYBL1 MYBPC3 MYO3A NCAN NEFH NKAIN4 NLRP13 NLRP9 NPB NPHS2 NRIP3 NTN3 NTN5 NXPH2 OLFM1 OPALIN OR2B6 OR5C1 OR7C1 OR9Q1 OXT PABPC1L PAPLN PAX1 PAX6 PBX4 PCDHB9 PCP2 PDCD1LG2 PENK PGGHG PIF1 PIMREG PLA2G12B PNLIPRP1 PNMA3 PON1 POU2AF2 POU4F1 POU5F2 PPEF1 PRCD PRDM9 PROP1 PRR23A PRR23B PRR30 PRRT2 PRRX1 PSMC3IP PTGIR PXYLP1 PYDC1 RAB42 RANBP17 RANBP3L RASD2 RBM46 RBP3 RDM1 REG3G REM1 RFC4 RFX4 RHBDL3 RHEBL1 RHOXF1 RIPOR3 RIPPLY1 RIPPLY3 RMI2 RNF133 RNF17 RNF212 ROR2 RORB RRM2 RSAD2 RTP3 SALL3 SEPTIN4 SERPINA4 SH2D4B SHCBP1L SHOC1 SHOX2 SIGLEC15 SIM1 SLC10A2 SLC12A5 SLC16A8 SLC22A6 SLC22A8 SLC8A2 SLC9C1 SOCS1 SOFU1 SOHLH1 SOX14 SOX30 SP9 SPINK6 SSTR2 STAG3 STRC SYCE2 SYCP2 SYNGR3 SYT10 TAAR5 TAF7L TAFA4 TAS2R4 TCP11 TDRD10 TDRD9 TERT TEX15 TLX2 TLX3 TMEM255A TMEM26 TMSB15A TMSB15B TNFSF4 TRIM74 TSGA13 TSPYL6 UBD UBE2U UCN UCP1 VCAM1 VSX2 WDR87 WDR97 WNK3 WNT10B WSCD2 XKR4 XKR5 YBX2 YJEFN3 ZBTB8B ZFR2 ZGLP1 ZIC2 ZNF541 ZP4 ZPBP2 ZSCAN10 ZYG11A

Column: 41388_2018_659_MOESM5_ESM.xlsx-gene_body_hypomethylated-Unnamed_1
Caption: nasopharyngeal carcinoma showed gene body hypomethylation, consistent with their silencing (Table 1, supplementary Table **1b**)  Supplementary Table 1b
Genes (160): AAK1 ABHD8 ABI2 ACAA1 ACP3 ADAM17 ADSL AKT1S1 AMD1 AP2B1 ARF4 ARF5 ARPC4 ATP5MF B3GALNT2 BAK1 BCL11B BNIP2 C1orf50 CA2 CACNB4 CALM1 CATSPERG CCT3 CDC45 CDH22 CDK11B CENPC CEP135 CEP95 CEPT1 CIAO2B CNOT11 CNPY3 COG3 CPSF3 CRKL CYP20A1 DBF4 DCAF5 DDA1 DDX18 DDX39B DDX5 DNAJC21 EDF1 EMC1 EPB41L5 EXOC7 FAF1 FAM114A2 FAM89A FEV FHL2 FLNB FNBP1L G3BP1 GABRB2 GCC1 GCLC GNPAT H4C8 HCFC1R1 HIF1AN HINT1 HMMR HNRNPA1L2 HSPBP1 HSPD1 HSPE1 IFT54 IL1A IMPA2 JAG1 JMJD7 JMJD7-PLA2G4B JUND LIN54 LIN9 LINS1 LMAN2L LRRC37A3 LRRC49 LYRM7 MAN1A2 MAPKBP1 MCM4 MLH1 MMAA MRM3 MTFR2 NDUFA5 NDUFV1 NEMP1 NOP56 NRBF2 NTRK2 NUCLEOLIN OGA PAFAH1B3 PALMD PFAS PKIB PKN2 PLA2G4B PLEKHM1 POLR3G PPFIBP1 PPIL4 PPM1B PRKACB PRKCSH PRPF38B PTDSS1 RAB3A RBM45 RCE1 REEP3 REEP5 REST RFT1 RFX5 RIPOR1 RNH1 RPL36 RRP8 SBF2 SCO1 SDHAF2 SGSM3 SLCO5A1 SPATA1 SPATA7 SRSF11 STK17B TADA3 THAP10 TMEM260 TMEM94 TOP6BL TRAPPC2L TSACC TTLL7 UBAP1 UBE3C USP16 UTP4 VDAC2 WDR36 XRCC6 YBEY ZBTB14 ZDHHC16 ZDHHC17 ZNF180 ZNF584 ZNF624 ZNF800 ZNF883 ZSCAN5A

Column: 41388_2018_659_MOESM6_ESM.xlsx-promoter_hypermethylated-Supplementary_Table_1c
Caption: which are known to be repressed in histologically poorly differentiated tumors [33] (Supplementary Table **1c**)  Supplementary Table 1c
Genes (106): ABI3 ADCY1 ADCYAP1 ADGRA1 AMER3 ANKRD54 AQP4 B3GAT2 BTN3A3 C1RL CAPN6 CD40LG CDX4 CGAS CLEC12B CLVS2 COL4A5 CPNE2 CT55 DCAF8L1 DDC DENND1A DENND2B DIP2C DISC1 EIF3L FAM170A GARIN3 GNGT2 GPC6 GPR148 GREM2 GRIA4 GSG1 H1-5 HDX HEG1 HJV HPSE2 HS6ST2 HTR1E HTR3A IL20 JAKMIP2 KANSL1L KBTBD12 KLK5 KRTAP24-1 KRTAP9-2 LDLRAD3 LHCGR MINDY3 MIOS MMRN2 MOS MT1E MYH1 NKX1-2 NLRP8 NTSR1 OBSCN OR14I1 OR14J1 OR2C1 OR2G2 OR2L13 OR2T12 OR56A1 OR6M1 OTOL1 OTX2 PAPOLB PCDHA3 PCDHA8 PCDHGC3 PCP4 PDCL2 PIGR POU3F4 PRDM13 PRICKLE1 R3HDML RAX RFC5 RP1 S100B SLC6A1 SLC6A18 SNTG1 STK40 SYT6 TBATA TBX18 TENT5D THBS2 TLL1 TLX2 TMEM174 TMIE WDFY4 ZC3H12D ZIC1 ZNF442 ZNF709 ZNF727 ZSCAN23

Column: 41388_2018_659_MOESM12_ESM.xlsx-immune_pos-Unnamed_1
Caption: enrichment for regulation and cellular response to type I interferon (Fig. 3g, Supplementary Table **4a**)  Supplementary Table 4a
Genes (226): ABHD3 ACAP1 ADAMDEC1 ADGRG5 AGK AICDA ALG6 ANP32A ANXA10 APOBEC3G APOC2 ARHGAP45 ARHGAP9 ARRDC5 BANK1 BATF BFSP2 BTLA C11orf21 C5orf58 CALHM6 CCDC22 CCL19 CCR5 CCR7 CD2 CD22 CD247 CD300LF CD37 CD3D CD3E CD3G CD48 CD52 CD6 CD7 CD72 CD79B CD8A CD96 CIAO3 CLEC2D CLEC4E CNR2 CORO1A CPNE5 CRTAM CRYBA4 CXCR3 CXCR5 CXCR6 CYTIP DDX39A DEF6 DOK3 EHMT2 ENTHD1 EOMES FASLG FCER2 FCMR FCRL1 FCRL2 FCRL4 FCRL5 FCRLA FCSK FFAR1 FOXP3 FUT7 FXYD7 GMIP GP1BA GPR171 GPR174 GPR18 GPR25 GRAP2 GRK6 GTF2H4 GZMH GZMK GZMM HCST HLA-DOB HROB ICAM3 IDO2 IFNG IKZF1 IKZF3 IL12RB1 IL18RAP IL21 IL2RB INSL3 IRF4 ITGAE ITGAL ITGB7 ITK JAK3 JAKMIP1 KCNA3 KIF21B KIR2DL3 KLRD1 KLRK1 KMO KRI1 LAT LAX1 LCK LGALS9 LIMD2 LMNB1 LTA LTB LY9 MAD2L1BP MAP4K1 MCOLN2 MEA1 MED26 MMP9 MS4A1 MSH5 MSTO1 NCR1 NCR3 NIBAN3 NKG7 NLRC3 NUDT16L1 P2RY10 PARP15 PARVG PASK PDCD1 PIM2 PLA2G2D POLM POLR2E POLRMT POU2F2 PRF1 PSTPIP1 PTPN6 PTPN7 PTPRCAP PVRIG PYHIN1 RAB33A RAB39B RAC2 RASAL3 RAVER1 RGL4 RHOH RNPS1 RTP5 RUFY4 SAMD3 SARS2 SASH3 SCML4 SDF2L1 SELL SH2D1A SIGLEC10 SIGLEC8 SIPA1 SIT1 SKAP1 SLA2 SLAMF1 SLAMF6 SLAMF7 SLAMF8 SLF1 SLFN12L SLFN14 SPATC1 SPMIP7 SSTR3 STAP1 STRADA SYNGR2 TAGAP TARP TBC1D10C TBCC TBX21 TCL1A TESPA1 TFAP4 THEMIS TIMM29 TLR9 TMC6 TMC8 TMEM150B TMEM156 TMEM259 TMIGD2 TNFRSF13B TNFRSF13C TNFRSF17 TNFRSF4 TRAF3IP3 TRAT1 TRIM27 TTC24 UBASH3A VPREB3 WHAMM XCL2 YJU2B ZAP70 ZC3H12D ZGPAT ZNF18 ZNF574 ZNF683 ZNF80
